Paper: PMC9822106 (part 52 of 178)
Source: Rummagene, which extracts columns of genes from supplementary tables. Genes are given as human symbols even where the study used another organism, and not in the table's order.

Column: pcbi.1010761.s009.xlsx-Endo_GEMs-V5927
Genes (19): USP51, FGF4, GPR27, KLRK1, SCGB1A1, MT1H, ZNF582, CENPM, NLRP12, BCL2A1, SLC7A11, MYBL1, RCSD1, STAC3, CCR6, TOX, KRT4, COL11A1, CXCR3

Column: pcbi.1010761.s009.xlsx-Endo_GEMs-V5928
Genes (26): MS4A6A, CCL23, ZNF398, LPAR5, CD1C, C19orf33, CD300E, SELP, C12orf42, GPD1L, CYSLTR1, RASGRP4, FCER2, MITF, TFR2, HS3ST3B1, LIM2, SLC16A11, FCRL6, CLDN10, ALDH3B1, HDC, SMIM5, ZBED2, GDF10, SCGB1A1

Column: pcbi.1010761.s009.xlsx-Endo_GEMs-V5929
Genes (24): KREMEN2, TDRD9, KCNG1, TOGARAM2, CEP128, FGF4, ITM2C, SOX2, OPRM1, EREG, PLXDC1, PROX1, C12orf42, MMP23B, KCNK12, RETN, ELAPOR1, CYSLTR1, EGFL6, CLCA2, C1QA, IL18RAP, CLEC4E, S100B

Column: pcbi.1010761.s009.xlsx-Endo_GEMs-V5930
Genes (19): BTLA, IKZF3, SNX22, RASGRP1, CLDN1, MSMB, KCNE1, FDXACB1, HK3, CSF1R, RASGEF1B, CLIC3, KIR2DL1, SLC9A8, MUC16, RNASE1, VCAM1, SLC24A4, TNNT3

Column: pcbi.1010761.s009.xlsx-Endo_GEMs-V5931
Genes (23): FAP, EGR2, RTN1, AKR1C2, MMP12, CCR1, CXCR6, CD27, UTS2, P2RY10, CLDN1, CD300LF, SERPINB2, PPP1R3F, CXCR3, HASPIN, SUMO4, NTRK1, ZNF571, MFAP5, PLXNC1, PSCA, MB

Column: pcbi.1010761.s009.xlsx-Endo_GEMs-V5932
Genes (21): PDZD4, MAL2, ZNF841, NRROS, S100A11, CR2, KIR2DL3, CD300LB, FOXP3, KRT75, MCEMP1, FLT1, RNASE7, ACADSB, BCL2A1, KLK1, DRC2, ALDH3A1, CRYAB, TESPA1, KBTBD11

Column: pcbi.1010761.s009.xlsx-Endo_GEMs-V5933
Genes (23): KIF5C, CPA3, JAML, PIP, GRAP2, MFAP4, SLC14A1, SYNPO2, DPYD, MEOX1, KRT6A, FAM177B, C1QA, LAX1, RUNX3, FCER1A, CCL4L2, SLN, CD33, GDF10, KRT13, CD8A, STAC3

Column: pcbi.1010761.s009.xlsx-Endo_GEMs-V5934
Genes (20): JAKMIP2, HASPIN, CCR2, GPR27, HAGHL, IL1A, MAOB, BCL6, MMP13, SIRPG, CD300C, PGLYRP2, NCR1, HPSE, JAML, EAF2, LYG2, TRAF1, MBOAT1, HPGD

Column: pcbi.1010761.s009.xlsx-Endo_GEMs-V5935
Genes (22): CYBB, SST, KIF5C, H2BC11, CST7, ABCD2, PTGDR, SLA2, MNMIP1, CD101, TTC16, SMIM22, CSF2RA, TESPA1, CPNE7, XCL1, ADGRG5, PYHIN1, CLEC4E, FRZB, CPA3, MMP17

Column: pcbi.1010761.s009.xlsx-Endo_GEMs-V5936
Genes (21): CD80, DEFB4A, PDE3B, CD8A, FOXP3, TLR6, DGCR6, CHIT1, IL1B, EMB, TMEM116, GPR18, RAB37, CD5, JAML, YJEFN3, HDC, HCAR2, GPR35, CLEC4E, GPNMB

Column: pcbi.1010761.s009.xlsx-Endo_GEMs-V5937
Genes (23): SLC51A, CCDC152, B3GAT1, WBP2NL, FLVCR2, PADI2, AFF3, CRTAM, CD96, ACRBP, LY9, GPR84, NMUR1, UBASH3A, CD38, AOAH, RGS1, FCRL1, PDCD1, SST, KBTBD11, TMOD1, SLAMF1

Column: pcbi.1010761.s009.xlsx-Endo_GEMs-V5938
Genes (18): TMEM229B, FRZB, ERP27, SIGLEC1, AK5, SNTB1, P2RY13, SLC27A2, P2RX1, AMPD3, SERPINB3, PLK1, JAKMIP1, SNAI3, EMILIN1, HPSE, DAPP1, APOBR

Column: pcbi.1010761.s009.xlsx-Endo_GEMs-V5939
Genes (21): C12orf60, HK3, TNFSF8, RETN, LILRA5, GABRP, CXCL5, TMPRSS11E, ATP1A3, PSTPIP2, NIBAN3, OPRL1, SH2D2A, ITK, SPRR2G, HSH2D, MRPS24, PTGDR, FAM25A, NUDT17, NHLRC4

Column: pcbi.1010761.s009.xlsx-Endo_GEMs-V5940
Genes (20): ARMH1, ELN, HSPA6, OLR1, FGFBP2, LMTK3, ADAM28, SRGAP3, FBN2, ASNS, ZC2HC1C, CXCR3, CATSPER1, EPHA4, CPVL, UTS2, CCR7, S100Z, NCDN, IL1RN

Column: pcbi.1010761.s009.xlsx-Endo_GEMs-V5941
Genes (22): STK26, TRERF1, UBE2C, VNN2, RLN2, FBXW8, PROK2, PPIAL4G, HRH2, GPR18, JCHAIN, SCGB1A1, MYB, TRIM58, IKZF2, ADAP1, CLIC5, IFNG, IGFL2, PRSS8, PI16, ADCY7

Column: pcbi.1010761.s009.xlsx-Endo_GEMs-V5942
Genes (23): ARMH3, BICC1, ITGB8, FGD2, ZSWIM1, TNNT3, DMGDH, SLC1A7, MYO7A, EOMES, SMIM43, RAB37, TTC9, CLEC10A, RUNX2, FCGR2A, SERPINB2, SPINT1, MAL2, TMEM170B, CASS4, TGFA, CCDC141

Column: pcbi.1010761.s009.xlsx-Endo_GEMs-V5943
Genes (19): TLR2, OTOA, SLC1A7, FPR3, FPR1, CDHR3, MAL, NTRK1, ARRDC5, PROB1, CEBPA, BANK1, CCL3L3, MCAM, VIPR2, AKNA, TIPE2, RINL, TNFSF14

Column: pcbi.1010761.s009.xlsx-Endo_GEMs-V5944
Genes (21): FNDC1, KLRC4, CXCL5, MAP9, ZNF683, CRABP1, ADAM28, C16orf54, ZNF222, XCL2, NHLRC4, MEFV, GZMK, GPR132, CA9, TMC5, LIPT1, GPA33, CCL13, AMTN, CRTAM

Column: pcbi.1010761.s009.xlsx-Endo_GEMs-V5945
Genes (20): PHAF1, SOX2, THBS4, GZMK, RUNX2, CADM1, FOXP3, GNG8, POU3F1, DTHD1, ACP3, SIRPB2, FPR3, CD28, LAMP5, ACKR1, ICOSLG, FCRLB, PDGFRB, NCR3

Column: pcbi.1010761.s009.xlsx-Endo_GEMs-V5946
Genes (23): BCL6, COL11A1, GDPGP1, CD300A, TOGARAM2, LRRC25, CD40LG, SEMA3C, CCDC184, ABHD15, BPIFB1, GPC3, NIBAN3, FAM167B, BTLA, GPR34, TNNC1, GPD1L, RNASE6, KLK6, IL9R, CEACAM6, ABCB1

Column: pcbi.1010761.s009.xlsx-Endo_GEMs-V5947
Genes (18): ESR2, CLEC4E, LRRC7, TFR2, PRAM1, STATH, RNASE6, ADGRG5, MILR1, SMIM43, HSH2D, LILRB4, ALDH3A1, FRZB, GPBAR1, AKAP5, STAT4, CD1E

Column: pcbi.1010761.s009.xlsx-Endo_GEMs-V5948
Genes (22): CTC1, TTC16, SH2D3A, IL2, GPR27, C11orf21, PROX1, FAM25A, TXK, CCL8, AKR1B10, FCMR, RETREG1, VIPR2, CCR5, ZCWPW1, SULT1B1, SLFN12L, COX4I2, TNNC1, TOGARAM2, CD74

Column: pcbi.1010761.s009.xlsx-Endo_GEMs-V5949
Genes (25): KCNG1, CD160, CCR1, FAM169A, S100Z, TRIM58, CCL13, RNF43, IL12RB2, RIC3, HPSE, KIAA0825, CD7, MPEG1, ICOS, FCAR, CCL7, ZNF551, GOLGA8Q, DES, CDH23, SBSN, TMEM71, PRELP, S100A12

Column: pcbi.1010761.s009.xlsx-Endo_GEMs-V5950
Genes (21): FCAR, TNFRSF8, RAB11FIP4, IGFL2, UBASH3A, KRT86, ATP10A, CKM, RGL4, TNFSF4, HAS1, SIT1, FXYD2, OLFM2, MCF2L2, PLK1, OPRM1, LOXL1, IVL, KRT78, ZNF615

Column: pcbi.1010761.s009.xlsx-Endo_GEMs-V5951
Genes (22): GFI1, CD4, GPR162, PCNX2, C1QB, CD38, SLITRK4, TMEM40, SYNPO2, ACSM3, PTGER2, OPRL1, SIRPB2, ZNF284, JAKMIP1, HSF4, MT1H, LRRN3, FGD3, DENND1C, FRS3, CLDN1

Column: pcbi.1010761.s009.xlsx-Endo_GEMs-V5952
Genes (17): KLK6, CSF3R, SBSN, JAKMIP1, HS3ST1, CST7, CTSG, ZG16B, TLR8, IFNG, ZBP1, TNFAIP6, MS4A1, CACNA2D3, ATP1A3, NLRC4, ARRDC5

Column: pcbi.1010761.s009.xlsx-Endo_GEMs-V5953
Genes (22): ADGRE2, ZNF587B, NFE2, LIM2, FCRL6, MBNL3, MCEMP1, MPEG1, GNA15, STS, JAKMIP1, SOX9, JAML, CD28, ITPRIPL1, KLK1, TMPRSS11B, CR1, CLDN1, CLIP4, MPZL3, CLEC4D

Column: pcbi.1010761.s009.xlsx-Endo_GEMs-V5954
Genes (25): PKHD1L1, DUOXA2, EPB41, GNA15, DES, LRRN3, HCK, SLAMF1, DKK1, IL17RB, CCN5, GZMM, KLRG1, CD160, PTGS2, PLB1, IL1B, HK3, MBOAT1, CD200R1, RHCG, MKI67, FXYD7, AMIGO2, SOX2

Column: pcbi.1010761.s009.xlsx-Endo_GEMs-V5955
Genes (23): ATG9B, PRELP, FOXP4, COXFA4L2, CMTM2, CENPM, MS4A2, LIM2, SLC18A2, SLN, HAS2, ABCB4, MKI67, HEPHL1, CD1E, GPR171, NCCRP1, OLFML2B, UBASH3B, LYPD2, PTN, RNF157, CYSRT1

Column: pcbi.1010761.s009.xlsx-Endo_GEMs-V5956
Genes (22): FGFBP2, H2AC25, AGAP2, CD70, KIR3DL2, PRH1, RASGRP4, TMEM62, EGFL6, FMO4, SIDT1, KRT81, SLA, E2F5, TBX21, PLK1, PF4, TTN, RRAGD, UTF1, THEMIS, SIRPB1

Column: pcbi.1010761.s009.xlsx-Endo_GEMs-V5957
Genes (23): UBE2C, CEACAM1, S100A2, SNX20, KBTBD8, FGF4, OSM, PTGDR, CMTM2, LILRB4, RNASEL, CLEC12A, H2BC15, WNT2, CRKL, CAPN3, MARCO, CD28, RGS9, RHEX, DMGDH, ZNF2, CXCL12

Column: pcbi.1010761.s009.xlsx-Endo_GEMs-V5958
Genes (23): SCEL, PRKCB, CD52, SIGLEC10, AQP9, NMUR1, ZNF417, SYTL3, GJB6, SAP25, BTLA, KIR2DL1, HDAC9, GNG4, KCNQ1, CSF3R, UBASH3A, CLEC4D, TNFRSF13C, KLK5, SLAMF6, ICOS, ZBTB32

Column: pcbi.1010761.s009.xlsx-Endo_GEMs-V5959
Genes (23): IL36G, B3GAT1, PLXNC1, CCN5, TNFRSF13C, FRMD3, LIPT2, SPRR2B, ZNF764, CST7, SIT1, MAL2, ENPP4, HRH2, GPA33, SLC22A15, TAFA2, ITGB6, LGALS7B, KRT80, OTUD7A, HCAR3, C10orf95

Column: pcbi.1010761.s009.xlsx-Endo_GEMs-V5960
Genes (24): HSF4, CA9, MXRA5, COL10A1, SMIM1, CLDN3, PAPPA, CLEC4G, ANKRD35, DAPL1, CACNA2D3, BCL11A, CD300C, TMEM170B, FGD3, CCRL2, NEXN, CRABP1, EVI5L, CHI3L2, ZG16B, PARP15, CPVL, SMAD7

Column: pcbi.1010761.s009.xlsx-Endo_GEMs-V5961
Genes (23): CEBPA, LAX1, DAPL1, RAB33A, BDKRB2, ISLR, SH2D2A, CLNK, OLFML2B, TENT5A, RETREG1, PDPN, KRT4, TGFA, RAP1GAP2, ACOT4, TNFSF14, IL22, ASCL2, PIP, SPARCL1, CLDN3, SOSTDC1

Column: pcbi.1010761.s009.xlsx-Endo_GEMs-V5962
Genes (22): SEZ6, DES, GREM1, RLN2, PLAC8, KIR2DL3, NMUR1, DEGS2, ZIK1, SIGLEC7, PLEKHN1, SLA2, PARD6B, KLHDC7B, TNIP3, CBFA2T3, ADGRF1, IGFL2, SIGLEC10, DENND1C, TNNI2, ACKR4

Column: pcbi.1010761.s009.xlsx-Endo_GEMs-V5963
Genes (22): LRRC17, PTGDS, XCL1, LRRC69, RAB39B, OPRL1, SPEF2, KDM5D, GPR34, FAM177B, PROK2, TNFSF14, PAK1, TNFRSF9, TTC16, OPRM1, ACSM3, ESR2, ECM2, DMKN, ZBP1, ASGR2

Column: pcbi.1010761.s009.xlsx-Endo_GEMs-V5964
Genes (22): LYG2, OTOA, UCN, IL36RN, TNFRSF8, ANKRD35, FXYD7, TMEM191C, RBM47, CD3G, SOX9, PSTPIP2, KLRB1, IL2RA, AFF3, ANKRD22, CPA5, OLIG1, TMPRSS11D, CCR4, FAM167B, CD8A

Column: pcbi.1010761.s009.xlsx-Endo_GEMs-V5965
Genes (24): INTS6L, PRRT2, DSC2, IFITM10, HSF4, CSF2RA, GDPGP1, VAV1, LAT2, CD180, ZBP1, MMP13, TIMD4, CCR5, CD80, IRF4, DNHD1, AQP9, CCR4, ODAPH, APOBR, L3MBTL4, LILRA2, ATP1A3

Column: pcbi.1010761.s009.xlsx-Endo_GEMs-V5966
Genes (21): SPON1, AP1S3, LILRA6, OLFM2, NIBAN3, SIT1, SLC14A1, CYP24A1, KRT15, ITGB6, PDGFRB, PARP16, GTSF1, CCL13, CEACAM4, GPR18, STXBP6, KIR2DL1, KLHL6, MUC4, CDK5R1

Column: pcbi.1010761.s009.xlsx-Endo_GEMs-V5967
Genes (18): NBPF14, SELE, MKI67, IKZF2, IGSF6, CD160, PLEK, TNNC1, C6orf132, TMEM154, SMIM1, KRT78, STAT4, IL10, RAB27B, PCSK1N, ACP3, TLR2

Column: pcbi.1010761.s009.xlsx-Endo_GEMs-V5968
Genes (22): HCAR2, MS4A4A, FOLR3, LRRC2, PARP15, TMPRSS11E, DUSP16, DSG3, RTKN2, DEFB4A, TXK, FPR1, SULT1A1, LRP1, ADGRG5, F13A1, RNASE7, SLC1A7, KRT80, PLCL1, PPBP, TESC

Column: pcbi.1010761.s009.xlsx-Endo_GEMs-V5969
Genes (23): MPP7, MAL, PARD6A, JAKMIP2, NAP1L2, SPMIP8, IL1R2, HS3ST3B1, MLC1, ELAPOR1, TNNC1, CLEC10A, GOLGA7B, TRAT1, GAPT, LAIR2, SPRR2D, GPA33, CD2, MMP23B, SMKR1, LRRC75A, KRT13

Column: pcbi.1010761.s009.xlsx-Endo_GEMs-V5970
Genes (19): TMEM71, MYCL, CAMK4, LIN7A, BANK1, ZNF879, PRCD, VNN2, IL10, SORL1, FUT7, ZNF74, NUP210, NCR1, CD27, SPRR2F, CPNE7, SLC2A14, MCOLN2

Column: pcbi.1010761.s009.xlsx-Endo_GEMs-V5971
Genes (23): OSCAR, MSR1, UTS2, RGL4, IL36RN, PTGIR, P2RX1, KIR3DL2, AMPD3, PRSS22, CXCR2, HK3, KIR2DL3, ALOX5AP, P2RY10, CCN5, CISH, SPI1, FAIM2, LGALS9B, IL2, WHRN, GPR171

Column: pcbi.1010761.s009.xlsx-Endo_GEMs-V5972
Genes (18): ATP10A, SFRP4, CEBPA, HCK, TNFRSF11B, TC2N, PLA2G2A, AKR1C1, CD160, RLN1, PLA2G7, BICRAL, TNFSF4, SCIMP, COL14A1, ZC3H12D, MCEMP1, RGL4

Column: pcbi.1010761.s009.xlsx-Endo_GEMs-V5973
Genes (23): SH2D1A, GIPR, KRT1, CCL23, TIGIT, PRG4, ITGAX, KLK8, RHEX, CCR6, UTF1, PTCH2, CD27, PTAFR, NTRK1, PTGER2, CCDC170, SYK, FBN2, STEAP2, KLHL15, FCRL6, IRF4

Column: pcbi.1010761.s009.xlsx-Endo_GEMs-V5974
Genes (20): CD70, TNFSF14, SNX20, THEMIS, IPCEF1, C3AR1, KLRK1, ZAP70, NAP1L3, KIR2DL1, KRT4, TNFRSF11B, CEP126, LILRB2, IL17A, YPEL4, LILRA5, TNIP3, DIO2, VILL

Column: pcbi.1010761.s009.xlsx-Endo_GEMs-V5975
Genes (18): ITM2A, GPR160, WDFY4, TNFRSF11B, LILRB2, PLEKHA2, CMTM2, TRAT1, KRT23, PRKCB, FABP3, CD8B, KLK5, IL22, SST, CXCR3, FSD1, CALML3

Column: pcbi.1010761.s009.xlsx-Endo_GEMs-V5976
Genes (22): ZNF141, TMPRSS2, ZNF80, RAB27B, SLC24A4, MCEMP1, TMPRSS6, ACSL6, PXYLP1, KIR2DL4, LILRB3, COX4I2, ENPEP, CTSW, NCF2, RNASE2, CD209, RGS18, BLK, MATK, TMEM191C, NEXN

Column: pcbi.1010761.s009.xlsx-Endo_GEMs-V5977
Genes (16): SERF1A, FBP1, HEPHL1, GZMM, GABRP, NEK5, ADTRP, POU2AF1, UBE2C, KLHDC7B, RRAD, NRG1, MRPL38, PTGDR, SLX1A, CCL3L3

Column: pcbi.1010761.s009.xlsx-Endo_GEMs-V5978
Genes (22): JAML, SPARCL1, CLEC4C, CLNK, COXFA4L3, MRGPRF, CA9, ASGR2, TTN, SH2D1A, GARIN2, SIGLEC1, VPREB3, S1PR5, PRAM1, OLFML2B, PARD6A, ACOT4, SIRPB1, AXL, ADHFE1, ADGRE1

Column: pcbi.1010761.s009.xlsx-Endo_GEMs-V5979
Genes (23): ADAM28, FAM117B, AOAH, NUP210, GREM1, GGT1, CD6, MYL1, CACNA2D4, ISLR, ZNF18, SCT, LPAR5, FSD1, KIR3DL1, CLDN14, DOCK10, COLEC12, DEFB4A, CLIP4, IL7R, IL10RA, RGS4

Column: pcbi.1010761.s009.xlsx-Endo_GEMs-V5980
Genes (20): ANKRD35, CKM, PCNX2, MS4A1, PAPPA, HS3ST3B1, OTOA, PCDH9, CLEC12A, SH2D1A, AJM1, CD244, APOBEC3D, FBP1, LILRA2, IKZF2, TFEC, CXCL17, ABCA4, OMD

Column: pcbi.1010761.s009.xlsx-Endo_GEMs-V5981
Genes (19): FIBIN, GEM, AOAH, LILRB2, FGFBP2, SLC11A1, SIGLEC7, SH2D1B, SCT, CST1, KCNK5, FLT1, PLEKHH2, CLCA2, ABI3BP, KAT2B, CD300LB, XCL2, ZEB2

Column: pcbi.1010761.s009.xlsx-Endo_GEMs-V5982
Genes (23): PATL2, TNFRSF9, TNFSF15, ZBED2, ADCY7, BTLA, ACTA1, TMEM71, LIM2, SLC51A, ALDH3B1, TWIST2, RNASE6, KLK1, APLNR, STATH, PRG4, ELAPOR1, HIGD1B, CLEC4A, RGS1, SIT1, C1orf54

Column: pcbi.1010761.s009.xlsx-Endo_GEMs-V5983
Genes (19): SBK1, CYP24A1, PIK3R5, CRCT1, PRKAR2B, KCNK5, TESC, SIT1, PAK1, C5AR1, CD7, SPIB, CXorf65, CHI3L2, NBPF19, NLRP12, MASP1, JCHAIN, LILRA1

Column: pcbi.1010761.s009.xlsx-Endo_GEMs-V5984
Genes (20): TDO2, TYROBP, KRT1, STRADA, HK3, LILRB3, CTLA4, STAT4, EMILIN1, CTSV, VIPR2, NPPC, CAMK4, MKI67, CHI3L2, CASS4, SERPINA1, CDH23, ADHFE1, ZNF296

Column: pcbi.1010761.s009.xlsx-Endo_GEMs-V5985
Genes (24): KLRB1, CD52, PLB1, LRP1, LY86, SNX30, LGALS9B, HAS1, ATP1A3, CCDC102B, DEFB4A, ZNF80, IDO1, SERPINA1, MEFV, SERPINB7, TREM1, DTHD1, FTL, KLHDC7B, CD300E, BCAS3, FAIM2, CATSPER1

Column: pcbi.1010761.s009.xlsx-Endo_GEMs-V5986
Genes (24): ARRDC5, GPBAR1, ACOT4, NR4A3, KLRK1, TNNC1, MXRA8, CDHR3, SH2D1B, CD300A, DNAAF1, RASGRP4, MYOM2, EDN2, BCDIN3D, SRGAP3, SSX2IP, CD300LB, RAMP1, POU3F1, FCER2, PXYLP1, NBPF14, TPSAB1

Column: pcbi.1010761.s009.xlsx-Endo_GEMs-V5987
Genes (19): LRRC2, LRRC26, PTGER2, FCGR1A, MXRA8, SULT2B1, CD300LB, ESM1, PRF1, SLFN12L, CD101, OSCAR, SECTM1, APOBEC3H, COCH, SLC27A2, SLC22A15, PYHIN1, TMEM71

Column: pcbi.1010761.s009.xlsx-Endo_GEMs-V5988
Genes (22): C11orf21, DRC2, ARMH1, RUNX2, EREG, CTSG, TNFRSF13C, RRM2, SBSN, CAPRIN2, OTOA, ZSCAN12, SH2D2A, ZNF862, MMP17, DKK1, VIPR1, PADI4, MXRA8, CR2, KCNK12, KRT75

Column: pcbi.1010761.s009.xlsx-Endo_GEMs-V5989
Genes (22): MXRA8, SLC9A9, TMEM182, TOX, PCBP3, FBXO41, HCAR2, TC2N, LTA, CLCA4, RASGRP4, CD8B, ESM1, CD38, TNFSF15, CHI3L2, CD247, ARHGAP24, MNDA, VNN2, BLK, ISLR

Column: pcbi.1010761.s009.xlsx-Endo_GEMs-V5990
Genes (19): BAMBI, STAP1, C5AR1, TGFA, C2, TMEM191B, TOX, IL18RAP, EPCAM, JAM2, JAKMIP1, LYG2, CLEC4A, TRPM2, VSTM1, MXRA8, CYBB, SULT1B1, EOMES

Column: pcbi.1010761.s009.xlsx-Endo_GEMs-V5991
Genes (22): ST8SIA1, PAGE2, HASPIN, LRRC25, ICA1L, NTNG2, PPIAL4G, TMEM200A, STAT6, MICB, MXRA8, RNASE1, MESP1, DES, LRRC26, SEZ6, ZAP70, KLK8, NCDN, MPEG1, KLHL6, GMPR

Column: pcbi.1010761.s009.xlsx-Endo_GEMs-V5992
Genes (24): DUOX1, GDPGP1, NMUR1, KIR3DL2, XCL1, TNFRSF9, KCNK12, MXRA8, PDP2, RUNX2, FCMR, ANKS1B, C3AR1, KIR3DL1, HARBI1, HCK, TMIGD2, TLR8, KCNJ2, MMP13, KRT23, LYPD2, H3C10, CCR1

Column: pcbi.1010761.s009.xlsx-Endo_GEMs-V5993
Genes (21): SESN3, SSTR3, MAP1LC3B2, MMP13, MXRA8, LTA, CYSRT1, MEOX1, ZBTB32, VSTM1, NCR3, CD74, CYP24A1, GNG4, PAQR6, GPBAR1, FLVCR2, IL36G, BCAS1, CDH6, LIF

Column: pcbi.1010761.s009.xlsx-Endo_GEMs-V5994
Genes (25): ELAPOR1, CHRNA1, CHST13, IGSF22, HAL, KLK8, MXRA8, CCL8, CLEC4D, SPEF2, OLFML2B, SULT2B1, CD209, DES, GMEB2, LILRA6, KRT4, WIPF3, TGFA, SULT1B1, CLDN7, P2RY10, KRT81, F13A1, PTGER2

Column: pcbi.1010761.s009.xlsx-Endo_GEMs-V5995
Genes (19): BCAS4, LRRC26, OPRL1, LRRC25, PIGN, MYB, TOX, ALDH3B1, CD101, MT1M, CMTM2, ZNF862, CLNK, CDH6, PIK3R5, LY86, MXRA8, SLN, PDPN

Column: pcbi.1010761.s009.xlsx-Endo_GEMs-V5996
Genes (24): OSCAR, AGR2, CLEC4E, GZMK, SSTR3, ZNF284, SORL1, MACC1, TLR1, NR4A3, PRELP, RGL4, FRZB, GDPD1, SFRP4, OMD, IQCN, CKM, CEP126, MXRA8, CD2, PRSS57, ZNF222, OSM

Column: pcbi.1010761.s009.xlsx-Endo_GEMs-V5997
Genes (23): PRG4, BTLA, GPR162, SELP, PLXNC1, RRAGD, ITM2C, DEGS2, ACP3, CD70, FRZB, MXRA8, SLC6A14, TYROBP, SSTR3, WBP2NL, TMEM200A, CD200R1, NCF2, LAIR2, WIPF3, IFITM10, NPIPB15

Column: pcbi.1010761.s009.xlsx-Endo_GEMs-V5998
Genes (21): POU3F1, PACSIN1, CDK5R1, IL36RN, RAMP1, H1-3, CEACAM4, DRAXIN, CXCR5, COX4I2, ARHGAP19, CHIT1, TMEM154, CLIP4, SOBP, IL12RB2, LGALS2, NBPF19, EPHB6, HAGHL, MXRA8

Column: pcbi.1010761.s009.xlsx-Endo_GEMs-V5999
Genes (19): SHISAL2A, CCL23, TCL1A, TMPRSS11E, CD7, TMEM244, VNN2, FCGR1A, MMP17, MXRA8, KRT81, ACP6, TBX21, RLN1, SPINK6, TIPE2, ALPL, HAS1, APOBEC3H

Column: pcbi.1010761.s009.xlsx-Endo_GEMs-V6000
Genes (22): FPR2, COLGALT2, MXRA8, SAMD3, PROK2, PNOC, COL5A3, SBK1, KCNJ2, IKZF3, SMIM22, CD247, CLEC12A, PFKFB4, DOCK10, TFR2, CD38, BCL2L14, PIK3AP1, PLAC8, CHIT1, MAOB

Column: pcbi.1010761.s009.xlsx-Endo_GEMs-V6001
Genes (16): HEPHL1, JAML, SIRPB2, KIF19, RASGRP1, MXRA8, ENHO, MLC1, DRC2, EOMES, FZD10, EPHA1, ASPN, FCER2, P2RY11, SPI1

Column: pcbi.1010761.s009.xlsx-Endo_GEMs-V6002
Genes (24): MXRA8, IL2RA, CHIT1, AGMAT, HAS1, IGSF6, CSF3R, IL2, TMPRSS11E, TREM1, ADAP2, FTL, HAS2, TC2N, ACKR4, ZNF155, SIRPG, C5AR1, TNFSF8, MS4A6A, SCML4, CHST13, LIN7A, ALDOC

Column: pcbi.1010761.s009.xlsx-Endo_GEMs-V6003
Genes (20): ZNF296, MXRA8, SLC9B1, ENO3, ANKRD35, ZNF813, FCAR, CGAS, PACSIN1, LAT2, DNHD1, NAP1L2, APLNR, PSD4, RUBCNL, C19orf38, S1PR2, TKTL1, TSPOAP1, SLN

Column: pcbi.1010761.s009.xlsx-Endo_GEMs-V6004
Genes (23): NPIPB4, SIMC1, LRRN3, CCL28, CXCR2, PLCL1, VNN1, RGS18, TRERF1, RUNX2, PLAC8, MUCL1, ZNF831, RASGRP1, TMPRSS6, SBSN, LAX1, CST7, MXRA8, CD247, CD79A, SNX22, IL36RN

Column: pcbi.1010761.s009.xlsx-Endo_GEMs-V6005
Genes (23): BLNK, CPNE7, GLT1D1, ANK3, TCEANC, H4C5, MS4A4A, NAP1L3, KRT78, BCL2A1, MXRA8, STAMBPL1, CRABP1, NOTCH3, KCNJ8, KRT1, IL10, TSPAN32, CA13, RNASE2, ABCA2, CD101, KCTD7

Column: pcbi.1010761.s009.xlsx-Endo_GEMs-V6006
Genes (23): GPR15LG, KIR2DL3, TNFRSF8, GPX2, SOSTDC1, MXRA8, KLK8, IRAG1, PLTP, NFE2, IL1B, CHRNA1, CHN2, CCSAP, GPBAR1, CYP3A5, CD300LF, RGS5, PKHD1L1, IL2RA, SIRPG, MB, TMPRSS11D

Column: pcbi.1010761.s009.xlsx-Endo_GEMs-V6007
Genes (19): SHD, COMP, CXCR3, S100B, IL2, KIAA1958, ARRDC5, STEAP2, GOLGA7B, DRC2, CDH23, MFAP5, WBP2NL, HAS2, C19orf38, CXCR6, MXRA8, SSTR3, RLN2

Column: pcbi.1010761.s009.xlsx-Endo_GEMs-V6008
Genes (17): KRT86, DAPP1, NRP1, MXRA8, IL36G, SMPD3, OVOL1, ZNF624, PTPN22, FCGR1A, AHNAK2, KCNJ8, PRDM8, SLC9B1, FAM167B, FXYD7, CYSRT1

Column: pcbi.1010761.s009.xlsx-Endo_GEMs-V6009
Genes (22): PLCL1, MKI67, ACTG2, CCDC136, ITM2C, CRCT1, ZNF841, MXRA8, AFF3, TMEM100, P2RY13, FPR2, CD1D, COL14A1, SYNPO2, MSMB, IGSF6, PPP2R2B, IFITM10, MBNL3, TNNI2, P2RY8

Column: pcbi.1010761.s009.xlsx-Endo_GEMs-V6010
Genes (21): ZBTB32, FFAR2, MKI67, ABCA4, MBOAT1, SHD, EOMES, MXRA8, CCDC152, SSX2IP, SLC1A7, PDE1B, ZNF831, ADAP1, PKIB, RAB11FIP4, IRF5, CD300LF, SULT1B1, CMTM2, CD244

Column: pcbi.1010761.s009.xlsx-Endo_GEMs-V6011
Genes (24): IL1RN, MMP13, IL22, TMEM100, AK5, IRF5, TRPM2, TESPA1, SLC14A1, RBKS, AMIGO2, NBPF9, MASP1, ABTB3, LRRC25, ZNF48, CHI3L1, CIITA, MXRA8, LAIR2, TLR1, IKZF2, GPR160, CD8A

Column: pcbi.1010761.s009.xlsx-Endo_GEMs-V6012
Genes (21): DSC3, HK3, IL1R2, LAIR2, SAA2, FGD2, TESPA1, RELN, ANKS1B, BTLA, LGALS2, TREM1, PILRA, RLN2, FCRL3, MXRA8, CTSC, CCL17, SLC35E2B, EPHA1, PACSIN1

Column: pcbi.1010761.s009.xlsx-Endo_GEMs-V6013
Genes (22): KIR3DL2, CSF3R, AURKB, HSD11B1, OTOA, CNR2, ICOS, AOAH, CRISPLD2, DEFB4A, UPK1B, FGD2, CLNK, LTA, SERPINB2, THEMIS, COL11A1, MXRA8, KREMEN2, LILRB3, ZNF410, MRPS24

Column: pcbi.1010761.s009.xlsx-Endo_GEMs-V6014
Genes (21): LGALS2, SSTR3, SLCO4A1, PLA2G7, TNNC2, DOCK2, CFB, CLEC4D, CDH6, SERPINB13, COL10A1, MAPK8IP3, FAM167B, LRRC7, MNDA, IRAG1, MXRA8, THEMIS, ASCL2, CD5, CD70

Column: pcbi.1010761.s009.xlsx-Endo_GEMs-V6015
Genes (18): TPRG1, PLEKHH2, ZEB2, RNASE2, TMCC3, ENHO, MXRA8, RETN, LCE3D, CACNA2D3, GPBAR1, HAMP, APOBEC3H, MPEG1, LILRB4, SIGLEC7, ACRBP, COL10A1

Column: pcbi.1010761.s009.xlsx-Endo_GEMs-V6016
Genes (21): PRELP, NEFL, HAS2, ADAM28, ZGLP1, MLC1, CCL8, TIGIT, F13A1, CXCR5, MXRA8, ARHGEF37, CEACAM5, PNMA5, OSM, SIT1, BANK1, GZMM, TMEM229B, MCOLN2, ZNF417

Column: pcbi.1010761.s009.xlsx-Endo_GEMs-V6017
Genes (23): SLC16A6, ZNF554, C11orf21, STEAP4, CCL19, MXRA8, ZNF14, C1orf54, H4C16, SPMIP8, CLEC4A, KLRC1, PPIAL4G, EGR2, PITX1, GREM1, JSRP1, CHN2, HAS1, KLRC4, ANK3, PRF1, CP

Column: pcbi.1010761.s009.xlsx-Endo_GEMs-V6018
Genes (25): IL17RB, FGFBP2, SMIM22, LRRC37A2, GPAT3, AGR2, MAGEE1, COL10A1, CD86, IL2RB, TXK, SNX20, TNFRSF9, MT1M, WIPF3, MXRA8, HCK, PLCH2, VNN1, SCEL, LILRA5, CCL7, CD6, PF4, KIR3DL2

Column: pcbi.1010761.s009.xlsx-Endo_GEMs-V6019
Genes (19): RTKN2, LYPD2, LRFN1, NTRK2, B3GNT7, CXCR5, DEFB4A, RASGRP1, DGCR6, PLXNA3, CCR2, SULT1B1, ZNF582, IL2, F13A1, CASS4, MXRA8, ATP2A3, CDH6

Column: pcbi.1010761.s009.xlsx-Endo_GEMs-V6020
Genes (19): AURKB, MESP1, ADAP1, ASGR2, MCAM, COL10A1, HCK, CD226, MS4A2, MXRA8, TMPRSS6, RRAGD, TIGIT, IL11, ANXA3, REM2, SLC27A2, FXYD7, PRSS22

Column: pcbi.1010761.s009.xlsx-Endo_GEMs-V6021
Genes (22): ZBED2, CYSRT1, GSDMB, RASSF6, CD28, GZMH, POU3F1, MXRA8, ALOX5, MRPL38, SULT1A1, DOCK10, SYT5, PIGR, ANKS1B, CHIC1, CCL7, RNF43, PLA2G2A, CD300C, CD80, NTNG2

Column: pcbi.1010761.s009.xlsx-Endo_GEMs-V6022
Genes (22): LY86, KCNN4, COX4I2, ITGA4, KCNQ1, CCR5, RASGRP4, CD1D, ITK, CD1E, SEZ6, KIR3DL2, GPR84, SH2D1B, MESP1, BFSP2, SLA2, CRTAM, NPW, TENT5C, MXRA8, CD86

Column: pcbi.1010761.s009.xlsx-Endo_GEMs-V6023
Genes (21): CR2, AFF3, DNAAF1, MXRA8, MS4A4A, GPR171, UBASH3B, LILRA2, POU3F1, FOLR2, BCAS1, LTA, IL26, BTLA, CEACAM4, MKI67, MILR1, CALML5, ACSM3, E2F5, ZNF582

Column: pcbi.1010761.s009.xlsx-Endo_GEMs-V6024
Genes (23): KLRD1, ADAP2, TLR7, JAML, ZNF284, SLC24A4, TKTL1, AFF3, AGAP9, MSMP, ANPEP, SAP25, MXRA8, IKZF3, SGSM1, LRRC26, TADA2B, SNAI3, TRAT1, ZEB2, ABCB1, PAX5, SIGLEC10

Column: pcbi.1010761.s009.xlsx-Endo_GEMs-V6025
Genes (19): MXRA8, ATP1A3, HP, CADM1, LY86, TLR2, FCRL2, SNX22, ABCD2, TMEM182, VSIG1, OLIG1, C19orf47, NIBAN3, SMARCD3, TIGD7, DENND1C, ITGB8, IL2RA

Column: pcbi.1010761.s009.xlsx-Endo_GEMs-V6026
Genes (20): CEACAM4, HCAR2, KCNN4, ZNF280B, MKI67, MROH8, PLK1, MXRA8, TIMD4, NTS, AURKB, IRF4, CD300E, NFE2, NCR1, CCL17, PYHIN1, MNDA, KIR2DL3, STEAP2

Column: pcbi.1010761.s009.xlsx-Endo_GEMs-V6027
Genes (24): CD300A, TXK, BCKDHA, KCNG1, AURKB, ITM2A, FGFBP2, NLRP2, IFITM10, TIGIT, RETN, SIGLEC14, PLCB2, L1TD1, MARCO, PIEZO2, KCTD21, TMEM200A, SYTL2, EFNA5, DES, GZMH, MXRA8, HAL

Column: pcbi.1010761.s009.xlsx-Endo_GEMs-V6028
Genes (22): LILRA5, FCRL1, MAL, KBTBD8, PSD4, MXRA8, CD1C, PTPRJ, DSG3, ZNF573, RNASE2, S1PR3, IL1B, GPR15LG, TNFRSF17, ZNF398, TMEM191C, DNHD1, ASCL2, TRIM58, SAMD3, QPCT

Column: pcbi.1010761.s009.xlsx-Endo_GEMs-V6029
Genes (25): TNFSF8, NIBAN3, PSTPIP2, C3AR1, IDO1, SNAI3, FCER1G, CPA3, AMIGO2, KLRC4, HEPHL1, CNR2, KLK5, RAB11FIP4, C19orf38, DEFB4A, MXRA8, PFKFB4, CD72, HARBI1, CD163, KYAT1, PPP2R2B, KIR3DL1, CYSRT1

Column: pcbi.1010761.s009.xlsx-Endo_GEMs-V6030
Genes (20): MCEMP1, EPHB6, IGFLR1, KLRC1, SLITRK4, FIBIN, CD22, MXRA8, KLK8, ICOS, FZD10, VSTM1, BCL2L14, ECM2, TPCN2, GRAP2, COL7A1, TTC16, PLAG1, USP35

Column: pcbi.1010761.s009.xlsx-Endo_GEMs-V6031
Genes (22): NR4A3, CCR4, SMIM22, NECTIN4, IRF4, ODAPH, CYP24A1, CD27, MYO7A, IQCN, CYSRT1, NLRP3, HASPIN, ADA2, CD244, TMPRSS11B, DEGS2, EOMES, KLHDC7B, MXRA8, ANK3, PPBP

Column: pcbi.1010761.s009.xlsx-Endo_GEMs-V6032
Genes (21): MMP7, AOAH, LRRN3, PI16, TENT5C, IGFL2, FAS, FBXO41, KCNE1, FZD3, ACSM3, SLAMF1, CCL23, CENPM, ATP1A3, FAIM2, AMZ1, CYYR1, MXRA8, LMTK2, CYBB

Column: pcbi.1010761.s009.xlsx-Endo_GEMs-V6033
Genes (19): MYO7A, CLEC4G, GPR15LG, IL1B, PTPN22, GLT1D1, FBP1, ACKR4, SLC51A, KLRK1, RUNX3, MXRA8, TCL1A, FXYD7, LRRC26, KRT78, PRF1, MS4A7, RETN

Column: pcbi.1010761.s009.xlsx-Endo_GEMs-V6034
Genes (19): AFF3, CLEC4G, RNASE1, S100A12, EPHA1, RADX, IL10RA, PELI3, KRT17, VAV1, FOLR3, MXRA8, KRT1, TMPRSS11A, MMP23B, CCL3L3, SAMSN1, CYP24A1, C1orf54

Column: pcbi.1010761.s009.xlsx-Endo_GEMs-V6035
Genes (23): PLEKHB1, HSPA1L, FPR1, FZD3, MT1H, FCRL3, KLRC4, RASGRP1, SCGB1A1, DNHD1, MXRA8, IRAG2, EREG, MS4A2, PTCH2, PROCA1, FGF4, TNFSF4, XYLT1, BANK1, ATG9B, CLEC10A, CENPM

Column: pcbi.1010761.s009.xlsx-Endo_GEMs-V6036
Genes (18): NRG1, ZNF683, MXRA8, CNR2, CD52, COL10A1, SPON1, TF, PRELP, ZNF831, TMEM191C, SIRPB1, CPA5, TMEM71, C3AR1, MS4A7, GPR18, SLITRK4

Column: pcbi.1010761.s009.xlsx-Endo_GEMs-V6037
Genes (21): AKR1B10, NR4A3, FAM167B, SLC16A6, MMP12, SPIB, PTGES, CXorf65, FAM25A, SLFN12L, ABCB4, PI3, PDE3B, NSG1, ZNF256, CD5, BCL2L14, MXRA8, BFSP2, DHRS9, FCAR

Column: pcbi.1010761.s009.xlsx-Endo_GEMs-V6038
Genes (20): AURKB, DENND1C, IL18RAP, BAMBI, LGALS2, FCRL1, TNFRSF13C, TYROBP, ITGAX, FGFBP2, FGFBP1, A2ML1, AZGP1, IL2RA, DPT, CEACAM6, JCHAIN, SYNGR1, MXRA8, IL1B

Column: pcbi.1010761.s009.xlsx-Endo_GEMs-V6039
Genes (19): RNF43, ODAPH, NOTCH3, MPZL2, MXRA8, IL36G, NCF1, COMP, KRT1, SOX2, KIAA1958, ITK, EPCIP, PLEKHA2, RGS1, FAM169A, COL15A1, PROK2, OLR1

Column: pcbi.1010761.s009.xlsx-Endo_GEMs-V6040
Genes (20): SOX2, PLEKHB1, FAM25A, NHLRC4, TNNI2, ARMH1, CXCR5, GOLGA8Q, CCR5, MXRA8, CCNB2, CD177, SMIM43, SP140, AURKB, TNFRSF9, GPR84, TKTL1, SLA2, APOM

Column: pcbi.1010761.s009.xlsx-Endo_GEMs-V6041
Genes (26): THEMIS, SPRR2F, LILRA4, RTKN2, ZNF841, ANKRD55, GNG4, KCNK12, MXRA8, CPM, FBXO41, GZMM, ADGRG3, ENPEP, MSMB, SELP, PACSIN1, DNHD1, PTCRA, CR2, SCML4, EPB42, CNR2, VSIG4, KLRC1, CLDN4

Column: pcbi.1010761.s009.xlsx-Endo_GEMs-V6042
Genes (23): HEPHL1, NCCRP1, IL36G, LY86, FCRL3, ZFPM1, CDH6, FSD1, FBN2, ATP1A3, STATH, ZNF41, S100Z, ALDH3A1, MXRA8, TNNC2, CD52, NPW, GPR27, FCRL6, CLEC12A, SLC51A, ERP27

Column: pcbi.1010761.s009.xlsx-Endo_GEMs-V6043
Genes (23): CALML3, TLR5, DOCK11, MT1H, MXRA8, IL1RN, SSX2IP, KRT80, COX4I2, PRCD, PAX5, EAF2, GZMH, CLEC12A, MFAP4, CADM1, CAPN3, KIR2DL4, MAL2, ZCCHC24, SLC14A1, STXBP6, LIN37

Column: pcbi.1010761.s009.xlsx-Endo_GEMs-V6044
Genes (25): RNF39, RTKN2, PAPPA, KRT13, TNFRSF13C, S1PR3, CD52, P2RY10, GPC3, MMP12, TXK, HCAR3, TMOD1, LRRC15, LY9, LILRA1, ATG9B, TNNT3, CD6, AURKB, NEFL, KLRC1, SPI1, PACSIN1, MXRA8

Column: pcbi.1010761.s009.xlsx-Endo_GEMs-V6045
Genes (21): PLXNC1, SEZ6, SLC22A15, GRAP2, SP140, ASGR2, S1PR5, AIF1, FCMR, UPK1B, ADTRP, MACC1, UTS2, STK26, NOXA1, VPREB3, MXRA8, CASS4, TLR8, RNASE7, ADGRG5

Column: pcbi.1010761.s009.xlsx-Endo_GEMs-V6046
Genes (24): GPR27, ZNF304, MAN2B1, ADH7, EREG, ITGB2, CD1E, CCL7, CD80, ZBED2, ZNF793, FAM162B, CD101, EPHA1, TAFA2, TFEC, GPR55, CHI3L1, ASB2, VNN1, MXRA8, SPRR3, AMZ1, KIR2DL3

Column: pcbi.1010761.s009.xlsx-Endo_GEMs-V6047
Genes (23): VSTM1, C19orf38, KRT13, SIGLEC10, CACNB1, CLEC4C, PITPNM1, TNFSF4, SFRP4, SLAMF6, PTN, MXRA8, RRM2, PTGIR, SAMSN1, CST1, IL2RB, OMD, FUT7, ABCB1, HS3ST3B1, LRRC7, SEMA3A

Column: pcbi.1010761.s009.xlsx-Endo_GEMs-V6048
Genes (17): MUCL1, XCL2, SPRR2F, MXRA8, BICC1, KLRC2, RASGRP4, RNASE2, AMZ1, HDAC9, FGL2, STEAP2, FNDC1, GPR27, IL9R, GJB2, DLEU7

Column: pcbi.1010761.s009.xlsx-Endo_GEMs-V6049
Genes (24): PKIB, TXK, PLXNC1, AURKB, MLC1, MCOLN2, KCNJ8, MXRA8, KIR3DL2, SLC25A45, FXYD7, WIPF3, NUP210, ACSM3, PAPPA, KRT86, DSC3, CD247, TTC16, PLEKHB1, TMEM191C, SLC2A14, CD79A, IL1B

Column: pcbi.1010761.s009.xlsx-Endo_GEMs-V6050
Genes (18): UTF1, CDK5R1, CDH6, CD5, PTGER2, TMPRSS6, EHF, CFP, PRCD, ZNF461, EDN2, MRC1, AGMAT, MXRA8, NBPF20, AKR1B10, GFI1, FGFBP1

Column: pcbi.1010761.s009.xlsx-Endo_GEMs-V6051
Genes (22): SELE, VIPR2, HS3ST3B1, SLA, CD28, NCF2, FAP, SCIMP, KLRF1, FXYD3, TPSB2, MXRA8, GPC3, MEST, CD8B, CDH6, CPNE7, PLD4, NOD2, CLEC5A, LRRC25, CXCR5

Column: pcbi.1010761.s009.xlsx-Endo_GEMs-V6052
Genes (22): KIR2DL4, ZNF708, CD300E, SNX20, GDPGP1, EOMES, CCL23, OLIG1, PXYLP1, MXRA8, CD1C, PTGIR, TRAT1, IGLL5, EREG, CTSG, MCEMP1, KLRD1, NTRK2, CALML3, PPIAL4G, APOBEC3H

Column: pcbi.1010761.s009.xlsx-Endo_GEMs-V6053
Genes (23): MXRA8, NEXN, TXK, HIGD1B, FPR1, MS4A7, IGSF22, BICDL1, SAMTOR, FCN1, HGF, CCL18, CCL22, MAP9, BDKRB2, CD1D, CD52, KLRD1, GSTA1, CTSG, GPR35, GJB2, LIPH

Column: pcbi.1010761.s009.xlsx-Endo_GEMs-V6054
Genes (21): PPIAL4G, OSM, SLC22A15, DAPP1, SIDT1, CARD11, EGFL6, SLC9B1, POU3F1, TMPRSS6, SLC2A14, MXRA8, TNFSF15, HK2, TIMD4, NEK8, APBA2, ZNF80, KLHL26, SLAMF6, SLA

Column: pcbi.1010761.s009.xlsx-Endo_GEMs-V6055
Genes (21): MXRA8, MPEG1, IL10, IGFL2, CEBPA, CA13, TCL1A, GFI1, MSLN, PLAG1, NDST2, KCNJ8, PCDH1, NXPH4, TNFSF15, TCEANC, KRT4, SCEL, BFSP2, IL36RN, ZNF564

Column: pcbi.1010761.s009.xlsx-Endo_GEMs-V6056
Genes (24): KCNE4, TMPRSS11E, DIO2, FAM169A, TBX21, LEAP2, MFAP5, SLA2, A2ML1, CD72, MS4A7, ARRDC4, MXRA8, ZNF585A, PBX4, SDR16C5, MPZL2, LGR6, PLXNC1, CEBPA, SLAMF7, SLCO4A1, C3AR1, CAMK4

Column: pcbi.1010761.s009.xlsx-Endo_GEMs-V6057
Genes (23): CCL19, PLEKHA2, KCNA3, LTA, MXRA8, DTX3, CXCR5, ATG9B, ITGAM, FFAR2, DNHD1, LILRA2, CD163, TOX, ZNF80, ITGB2, IVL, IL10RA, SYNGAP1, FDCSP, GZMA, PDPN, KYNU

Column: pcbi.1010761.s009.xlsx-Endo_GEMs-V6058
Genes (23): KRT75, LIM2, RGS4, PDE6G, MXRA8, ATP2A3, ZNF410, PRSS22, PILRA, KREMEN2, FCGR1A, LRRC26, C1QA, FOLR3, PRSS57, KCNE4, RNASE6, TIMD4, PTPRJ, OSCAR, CCDC141, COMP, CXCR3

Column: pcbi.1010761.s009.xlsx-Endo_GEMs-V6059
Genes (20): MXRA8, CEACAM5, MS4A7, SLC51A, P2RX5, SLC22A15, OPRM1, DOCK10, KRT81, CSF1R, CD3G, JAKMIP1, SERPINB7, NBPF10, SIRPB1, DES, IRAG1, NRP1, OMD, CRTAM

Column: pcbi.1010761.s009.xlsx-Endo_GEMs-V6060
Genes (24): CACNA2D3, TRAT1, IL33R, LY86, SLAMF6, PTCRA, MXRA8, SYK, IL10, CD209, MEFV, FIBIN, FNDC1, PAEP, STXBP6, BCAS1, RBP7, GNAO1, ZNF222, LILRA1, HDAC9, TENT5A, CTSG, PARP15

Column: pcbi.1010761.s009.xlsx-Endo_GEMs-V6061
Genes (19): MXRA8, KLRB1, GOLGA7B, BICC1, PYHIN1, KIAA0825, PRCD, CD1C, EMILIN1, CHI3L2, CDH23, ACTG2, KIR3DL1, RGS9, PLD4, SLITRK4, C3AR1, PCOLCE2, PRSS8
